Gene lists read by software from the paper's tables and supplementary files (Rummagene). Names were converted to human gene symbols, whatever the organism studied; row order is not kept.

Genes (136): CSF3R, GPR65, DEF6, AIF1, CD163, CXCR6, TNFSF13B, MS4A6A, GBP4, CD5, MS4A4A, FPR1, HGF, FCGR1A, CORO1A, ITGAM, KCNMB1, COL11A2, C1QC, CEBPA, VEGFA, CTF1, WAS, FCGR3A, CD3D, SNCA, LRRC8E, F13A1, CD180, COCH, IKZF1, P2RY6, TNFSF10, HLA-DRB1, GJA4, ADAP2, C1QB, HLA-DPB1, TLR8, S1PR4, TCN2, PDE1B, CYBB, PARVG, LILRA6, CPE, TREM2, CTSS, PYCARD, CCL2, RNASE1, ZAP70, CD7, HLA-DMB, CD247, CD8A, LY96, SASH3, ARHGAP44, GIMAP1, HLA-DRA, BNIP3, IL2RA, TM4SF1, IRAG1, GATA3, LAIR1, SLCO2A1, VSIG4, CXCR3, C2, GBP1, MS4A7, TCEA3, SIT1, HLA-DQB1, SLCO2B1, EOMES, IRX5, RCSD1, ACTG2, CD52, LY86, RAMP3, NCR3LG1, CD14, SIGLEC1, APOE, MNDA, C1QA, GBP5, GCA, NKG7, SNX20, TMEM150B, MRC1, CD37, LTB, CXCL12, NCF4, LRRC25, PTAFR, IL10RA, LOX, CD2, HLA-DMA, COL13A1, PCED1B, TLR4, FCGR2B, SOWAHD, STAB1, LILRB2, KLRB1, SERPINA1, PDK1, C1orf162, STC2, CD74, MUC1, CD3E, FAM162A, CELF2, LIN7A, LGALS9, LPAR5, GJA5, GIMAP2, LCK, TNFSF8, KCNJ5, MPEG1, EMB, LOC102723407, CCR5, CDA
Column: 41598_2024_84024_MOESM1_ESM.txt--gene

Paper: PMC11696132
